Paper: PMC7217888
Source: Rummagene, which extracts columns of genes from supplementary tables. Genes are given as human symbols even where the study used another organism, and not in the table's order.

Column: 41598_2020_Article_64833.nxml--Gene
Caption: contributed to SNP.Dim.14 (p < 0.05). The most contributing SNP to this consortium was rs180125**3**  The consortium of significant single-nucleotide polymorphisms (SNPs) integrated into the MCA dimension SNP.Dim.14ADRB1ACEFTOCRPUCP2SELPLEPADIPOQCETPGHRLSREBF1MC4RPPARγGNB3RBP4MTHFRIL1BAPOBPLIN1FABP2APOA5APOE
Genes (21): ACE, ADIPOQ, ADRB1, APOA5, APOB, APOE, CETP, CRP, FABP2, FTO, GHRL, GNB3, IL1B, LEP, MC4R, MTHFR, PLIN1, RBP4, SELP, SREBF1, UCP2
